Paper: PMC7952877
Gene lists read by software from the paper's tables and supplementary files (Rummagene). Names were converted to human gene symbols, whatever the organism studied; row order is not kept.

Column: DataSheet_1.docx-2-Cytokines
Caption: flow cytometry (BDbiosciences) and analyzed with Flow-Jo software v10.6.2. Gating strategy is shown ( **Figure S1**)  Click here for additional data file
Genes (8): IL13 IL6 IL4 CXCL10 CCL2 IL2 IL15 IL10
